Paper: PMC7955039
Source: Rummagene, which extracts columns of genes from supplementary tables. Genes are given as human symbols even where the study used another organism, and not in the table's order.

Column: 41467_2021_21854_MOESM15_ESM.xlsx-TF-Target; 41467_2021_21854_MOESM11_ESM.xlsx-TF-TF
Caption: used RELI to identify GM12878 ChIP-seq datasets that significantly overlap allelic enVars (Supplementary Data **13**)  Supplementary Data 13
Genes (170): ARID3A ARNT ASH2L ATF2 ATF3 ATF7 BACH1 BATF BATF3 BCL11A BCLAF1 BHLHE40 BMI1 BRCA1 BRD4 CBFB CBX3 CBX5 CBX8 CEBPB CEBPZ CHD1 CHD2 CHD4 CHD7 CREB1 CREM CTBP1 CTCF CUX1 DPF2 DRAP1 E2F4 E2F8 E4F1 EBF1 EED EGR1 ELF1 ELK1 EP300 ESRRA ETV6 EZH2 FOS FOXK2 FOXM1 GABPA GATAD2B HCFC1 HDAC2 HDAC6 HDGF HMG20A HSF1 IKZF1 IKZF2 IRF3 IRF4 IRF5 JUNB JUND KAT2A KDM1A KDM5A KLF5 LARP7 MAFK MAX MAZ MED1 MEF2B MLLT1 MTA2 MTA3 MXI1 MYB MYC NBN NFATC1 NFATC3 NFE2 NFIC NFKB1 NFKB2 NFXL1 NFYA NFYB NIPBL NKRF NR2C1 NR2C2 NR2F1 NRF1 NSD2 PAX5 PAX8 PBX3 PKNOX1 PML POLR2A POLR3A POU2F2 RAD21 RAD51 RB1 RBBP5 RCOR1 REL RELA RELB REST RFX5 RUNX3 RXRA SIN3A SIX5 SKIL SMAD1 SMAD5 SMARCA5 SMC1A SMC3 SP1 SPI1 SREBF1 SREBF2 SRF STAT1 STAT2 STAT3 STAT5A SUPT20H SUZ12 TAF1 TARDBP TBL1XR1 TBP TBX21 TCF12 TCF3 TCF7 TP73 TRIM22 TSC22D4 UBTF USF1 USF2 WRNIP1 YBX1 YY1 ZBED1 ZBTB2 ZBTB33 ZBTB40 ZFP36 ZMYM3 ZNF143 ZNF18 ZNF207 ZNF217 ZNF24 ZNF274 ZNF384 ZNF592 ZNF597 ZNF622 ZNF687 ZSCAN29 ZZZ3

Column: 41467_2021_21854_MOESM9_ESM.xlsx-eQTL-eQTL_Genes
Caption: looping interactions, expression quantitative trait loci (eQTLs), and gene proximity (Supplementary Data 2 and **7**)  Supplementary Data 7
Genes (1431): ABCD1 ABCG4 ABHD11 ABHD16A ABHD6 ABT1 ACOT8 ACOX2 ACP4 ACTG2 ACTN2 ACTR2 ACTRT3 ADAD1 ADAMTS4 ADGRG1 ADGRG3 ADGRG5 ADNP ADPRH ADRA1B ADSL AFF1 AFG2A AFTPH AGER AGPAT1 AHCYL2 AHRR AHSP AIF1 AIFM3 ALMS1 AMFR ANAPC15 ANGPTL6 ANGPTL8 ANKRD45 ANKS1A ANXA5 ANXA6 AP1M2 APOA2 APOBEC3A APOBEC3B APOBEC3C APOBEC3D APOBEC3F APOBEC3G APOBEC3H APOLD1 APOM ARCN1 ARF4 ARFGEF2 ARFGEF3 ARHGAP30 ARHGAP31 ARHGAP32 ARHGAP4 ARID3B ARID4B ARL14 ARL2BP ARL3 ARL5C ARMC12 ARMC5 ARMH2 ARPC5 ARSI AS3MT ATF4 ATF6 ATF6B ATF7IP2 ATG4D ATOX1 ATP10B ATP2B3 ATP5ME ATP5MG ATP5MK ATP6AP1 ATP6V1F ATP6V1G2 AUP1 AVPR2 B3GALNT2 B3GALT4 B4GALT3 B4GALT4 B4GALT5 BAG6 BANK1 BARX2 BBS12 BBS2 BBS7 BCAP31 BCAS4 BCKDK BCL2L14 BCL7C BCL9L BEND3 BGN BLK BLTP1 BLTP3A BNIP5 BOLA3 BORCS5 BORCS7 BPNT2 BRCC3 BRD2 BRD9 BRPF3 BTN1A1 BTN2A1 BTN2A2 BTN3A1 BTN3A2 BTN3A3 BTNL2 BUD23 C10orf95 C19orf38 C19orf81 C19orf84 C1QTNF2 C1orf105 C1orf116 C1orf21 C1orf226 C2 C2CD2L C2orf81 C3orf80 C4A C4B C4BPA C4BPB C4orf36 C5orf15 C5orf24 C6orf15 C6orf47 C8orf74 CACNA1I CACNB1 CALHM1 CALHM2 CALHM3 CALU CAMK2A CAMLG CARM1 CARMIL1 CASC3 CASTOR2 CATSPER3 CAVIN2 CBL CBX6 CBX7 CBY1 CCDC102A CCDC116 CCDC136 CCDC142 CCDC159 CCDC28A CCDC33 CCDC69 CCHCR1 CCL17 CCL22 CCNA2 CCNJL CCNQ CCR7 CCT7 CD244 CD2BP2 CD33 CD3D CD3E CD3G CD40 CD46 CD48 CD55 CD74 CD80 CD82 CD84 CDC37 CDC6 CDH22 CDK12 CDKL3 CDKN1B CDKN2D CDX1 CEACAM18 CEBPB CENATAC CENPL CEP290 CEP68 CEP72 CETP CFAP119 CFAP20 CFAP20DC CFAP263 CFAP43 CFAP58 CFAP91 CFB CHCHD7 CHN2 CHRNA6 CIAPIN1 CIBAR2 CIITA CIMAP1C CLDN11 CLDND2 CLEC11A CLEC16A CLIC1 CLIP2 CLK3 CLMB CLPB CLPS CLPSL1 CLPSL2 CLPTM1L CNGB1 CNNM2 COL11A2 COL17A1 COL5A3 COLGALT2 COMMD4 COQ9 COX17 COX4I1 COX5A COX6A2 CPLX1 CPLX3 CPNE2 CR1 CR1L CR2 CREB5 CREBL2 CRKL CRYBG1 CSE1L CSF1R CSF3 CSK CSNK2A2 CSNK2B CSPG4 CTBP1 CTF1 CTSA CTSB CTSE CTU1 CUEDC2 CWC25 CX3CL1 CXCR5 CYP11A1 CYP17A1 CYP1A1 CYP1A2 CYP21A2 DARS2 DAXX DBNDD2 DCTN1 DCTN4 DCTPP1 DDAH2 DDC DDR1 DDX17 DDX27 DDX39B DDX46 DDX47 DDX6 DEDD DEF6 DEFB131B DEFB134 DEFB136 DENND6A DEXI DGKQ DGUOK DHCR7 DHX16 DHX9 DKC1 DMP1 DNAH12 DNAJC30 DNAL4 DNASE1L1 DNASE1L3 DNM2 DNMT1 DNTTIP1 DOCK6 DOK1 DOK4 DPAGT1 DPM1 DQX1 DRC12 DRC7 DSCAML1 DUSP11 DUSP12 DUSP16 DUSP9 DXO DYNLT3 DYRK3 EBF1 ECT2L EDARADD EDC3 EDEM3 EGFL8 EGR4 EHMT2 EIF2D EIF3G ELF1 ELMO2 ELN EMC8 EMCN EMD EML5 EMP1 EMP2 ENTHD1 EPOR EPPIN ERBB2 ERO1B ETFB ETS1 ETV7 EVX1 EXOC3 EXOSC9 EYA2 F11R F8 F8A1 FAAH2 FABP6 FAM107A FAM167A FAM219B FAM227A FAM234B FAM3A FAM3D FAM50A FAM53A FAM86B1 FAM86B2 FANCE FASLG FAT2 FBRS FBXL12 FBXL15 FBXL19 FBXL20 FBXO41 FBXO47 FCAMR FCER1G FCGR2A FCGR2B FCGR2C FCGR3A FCGR3B FCMR FCRLA FCRLB FDFT1 FDX2 FGF2 FGFR3 FGFRL1 FIGNL1 FKBP5 FKBPL FLI1 FLNA FLNB FLNC FLOT1 FOLR1 FOLR2 FOLR3 FOXC2 FOXF1 FOXL1 FOXO1 FOXR2 FPR1 FPR2 FPR3 FSTL1 FSTL4 FUNDC2 FUS FXYD2 FXYD6 G3BP1 G6PD GAB3 GAK GALC GARIN1A GARIN1B GATA4 GDI1 GGPS1 GINS2 GINS3 GJD3 GK GLS GLT1D1 GM2A GMNN GNG4 GPANK1 GPR137B GPR156 GPR160 GPR19 GPR65 GPRC5A GPRC5D GPSM3 GPX3 GRAP2 GRB10 GRB7 GRIN2A GRM4 GSDMA GSDMB GSE1 GSG1 GSK3B GSPT1 GSTO1 GSTO2 GTF2H4 GTF2I GTF2IRD1 GTF2IRD2 GTF2IRD2B GTPBP1 H1-2 H1-3 H1-4 H1-6 H2AC4 H2AC6 H2AC7 H2AC8 H2AX H2BC1 H2BC10 H2BC3 H2BC4 H2BC5 H2BC6 H2BC7 H2BC8 H2BC9 H3C1 H3C4 H3C6 H3C7 H3C8 H4C1 H4C2 H4C3 H4C4 H4C5 H4C6 H4C8 HAS1 HAUS7 HCFC1 HEATR1 HEBP1 HEBP2 HERPUD1 HFE HIBADH HIBCH HIC2 HILPDA HINFP HK2 HLA-B HLA-C HLA-DMA HLA-DMB HLA-DOA HLA-DOB HLA-DPA1 HLA-DPB1 HLA-DQA1 HLA-DQA2 HLA-DQB1 HLA-DQB2 HLA-DRA HLA-DRB1 HLA-DRB3 HLA-DRB4 HLA-DRB5 HLA-G HMBS HMGA1 HMGN4 HOXA10 HOXA11 HOXA13 HOXA3 HOXA4 HOXA5 HOXA6 HOXA9 HSD17B11 HSD17B13 HSD17B8 HSD3B7 HSPA1A HSPA1B HSPA1L HSPA6 HTD2 HTRA2 HYOU1 IBSP ICAM1 ICAM3 ICAM4 ICAM5 IDH3G IDUA IER3 IFNGR1 IFT46 IFT80 IGFBP4 IGLON5 IGSF11 IKBKE IKBKG IKZF1 IKZF3 IL10 IL10RA IL12A IL12B IL18BP IL19 IL2 IL20 IL20RA IL21 IL22RA2 IL24 ILF3 ILRUN IMP3 IMPDH1 INA INO80B INPP1 INPPL1 IP6K3 IRAK1 IRF5 IRF8 IRGM ISLR ISLR2 ITGAD ITGAL ITGAM ITGAX ITLN1 ITLN2 ITPR3 IVNS1ABP JADE2 JAML JAZF1 JOSD1 KANK2 KAT8 KATNB1 KBTBD6 KBTBD7 KCNB1 KCNJ1 KCNJ4 KCNJ5 KCNK10 KCP KCTD6 KDELR3 KEAP1 KIAA0513 KIFC1 KIFC3 KLF8 KLHDC10 KLHDC9 KLHL20 KLHL22 KLHL8 KLK1 KLK10 KLK11 KLK12 KLK13 KLK14 KLK15 KLK2 KLK3 KLK4 KLK5 KLK6 KLK7 KLK8 KMT2A KPNA4 KRABD5 KRI1 KRT10 KRT12 KRT20 KRT222 KRT24 KRT25 KRT26 KRT27 KRTAP5-10 KRTAP5-11 KRTAP5-7 KRTAP5-8 KRTAP5-9 L1CAM LAGE3 LAMC1 LAMC2 LAMTOR1 LASP1 LASP1NB LAT2 LBX2 LDLR LEMD2 LEP LETM1 LGALS8 LGALSL LHFPL5 LIM2 LIMK1 LITAF LMAN1L LOC102724197 LOXL1 LOXL3 LPCAT1 LRP6 LRRC31 LRRC34 LRRC3C LRRC4B LRRC58 LRRC74B LRRIQ4 LRTOMT LSM2 LST1 LTA LTB LTBP1 LY6G5B LY6G5C LY6G6C LY6G6D LY6G6F LY6G6F-LY6G6D LY9 LYN LYST LZTR1 M1AP MAEA MAGEH1 MAN2C1 MANBA MANSC1 MAPK1 MAPK10 MAPK13 MAPK14 MAPKAPK2 MATN4 MCAM MCCD1 MDC1 MECOM MECP2 MED1 MED15 MED24 MEIS1 METTL27 METTL2B MFRP MFSD6 MGAT3 MICA MICB MIEF1 MIEN1 MLN MLXIPL MMP15 MMP9 MOB1A MOCS3 MOGS MOS MPI MPIG6B MPP1 MPZ MPZL2 MPZL3 MRPL36 MRPL4 MRPL53 MRPS31 MSH5 MSL1 MSRA MT1A MT1E MT1F MT1G MT1H MT1M MT1X MT2A MT3 MTHFD2 MTHFSD MTMR9 MTR MTRES1 MTRF1 MUC21 MUC22 MUCL3 MYL11 MYL5 MYNN MYO1B MYOZ3 NAA10 NAA16 NAB1 NABP1 NADSYN1 NAT8 NBDY NCF1 NCF2 NCOA5 NCR3 NDST1 NDUFS2 NDUFS6 NECTIN4 NEIL1 NEIL2 NELFE NEMP2 NEU1 NEURL1 NEURL2 NEUROD2 NFKB1 NFKB2 NFKBIL1 NHERF4 NHSL1 NIBAN1 NID1 NIT1 NKD2 NKG7 NLRC5 NLRP2B NLRX1 NOS1AP NOTCH4 NPIPB2 NPTXR NR0B1 NR1D1 NR1I2 NR1I3 NRF1 NRM NSD2 NT5C2 NUBP1 NUDT21 NUDT3 NUDT6 NUDT9 NUMA1 NUP93 OGFOD1 OLFM2 OLFML2B OPN1SW ORAI3 ORMDL3 P2RX6 P2RY11 PACSIN1 PARD6B PBX2 PCBD2 PCGF1 PCGF3 PCGF6 PCIF1 PCP4L1 PDCD11 PDE12 PDE4A PDE6B PDGFB PDGFRB PDHB PDZD4 PEDS1 PENK PERP PEX7 PFDN2 PFDN6 PFKFB2 PGAP3 PHC3 PHKG2 PHLDB1 PHOX2A PI3 PI4KA PIGC PIGG PIGR PIGT PIN1 PINX1 PIP4K2B PITX1 PKD2 PLA1A PLAG1 PLLP PLPPR2 PLTP PLXDC1 PLXNA3 PLXNB3 PM20D1 PNCK PNMA3 PNMA5 PNMA6A PNMA6E PNMA6F PNMT PNPLA1 POGLUT1 POLE4 POLR2C POM121C POPDC2 POU5F1 PPAN PPARD PPCDC PPIL2 PPM1F PPM1L PPOX PPP1R18 PPP1R1B PPP2CA PPP2R1A PPP3CA PPT2 PRADC1 PRDX6 PREX1 PRKCI PRM1 PRM2 PRM3 PRMT2IP PRR14 PRRC2A PRRT1 PRRT4 PRSS36 PRSS51 PRSS53 PRSS55 PRSS8 PSD PSG1 PSMB8 PSMB9 PSMD3 PSME3IP1 PSORS1C1 PSORS1C2 PTGIS PTPN1 PTPN13 PTPN21 PTPN9 PTTG1 PWWP2A PXK PYCARD PYDC1 QRSL1 QTRT1 RAB11FIP5 RAB1A RAB29 RAB3D RAB7B RABGAP1L RAPGEFL1 RARA RASGRP3 RASSF5 RAVER1 RBM14 RBM22 RBM28 RBM34 RBPJL RC3H1 RCC1L RDH8 RENBP RFC2 RGL1 RGL2 RGL3 RGS16 RGS8 RHEX RIMBP3C RING1 RIPOR2 RIPOR3 RMI2 RNF114 RNF121 RNF145 RNF2 RNF212 RNF26 RNF40 RNF5 RP1L1 RPL10 RPL10A RPL19 RPL23 RPL3 RPP14 RPP25 RPS10 RPS14 RPS19BP1 RPS20 RPS25 RRAGB RSL1D1 RSPRY1 RTKN RTN4IP1 RUMY1 RUSF1 RXRB S1PR2 S1PR5 SACK1F SAPCD1 SAR1B SCAMP2 SCAMP5 SCGN SCHIP1 SCN2B SCN4B SCUBE3 SDC4 SDF2L1 SDHC SDR16C5 SEC24A SEC62 SEMA4F SEMA7A SEMG1 SEMG2 SEPHS2 SEPTIN1 SERPINC1 SERPIND1 SERTAD2 SETD1A SFTA2 SFXN2 SFXN5 SH2D1B SH3PXD2A SHANK1 SHANK2 SHFL SIGLEC10 SIGLEC12 SIGLEC14 SIGLEC5 SIGLEC6 SIGLEC7 SIGLEC8 SIGLEC9 SIGLECL1 SIN3A SKIC2 SKIL SKP1 SLAMF1 SLAMF6 SLAMF7 SLBP SLC10A3 SLC10A6 SLC12A5 SLC12A7 SLC13A3 SLC15A4 SLC17A1 SLC17A3 SLC17A4 SLC1A4 SLC25A15 SLC26A1 SLC26A8 SLC26A9 SLC2A10 SLC35D3 SLC35G5 SLC35H1 SLC36A1 SLC36A2 SLC37A4 SLC39A7 SLC39A8 SLC41A1 SLC44A2 SLC44A4 SLC49A3 SLC4A5 SLC5A2 SLC68A1 SLC6A18 SLC6A3 SLC6A7 SLC6A8 SLC7A14 SLC7A4 SLC9A3 SLC9A8 SLC9C2 SLK SLMAP SLPI SLU7 SMARCA4 SMARCE1 SMC4 SMG7 SMIM28 SMIM29 SMIM3 SMIM35 SMIM43 SMIM9 SMKR1 SMO SMYD5 SNAI1 SNAP29 SNN SNRPC SNUPN SNX21 SNX29 SNX33 SOCS1 SOX7 SPACA6 SPARC SPARCL1 SPATA2 SPATA25 SPATA46 SPATA7 SPC24 SPDEF SPDYE12 SPDYE5 SPIN2A SPIN2B SPIN3 SPINT3 SPMIP1 SPMIP7 SPMIP8 SPON2 SPP1 SPRED2 SPRY1 SRCAP SRGAP2 SRPK1 SRPK3 SSR4 STAC2 STAMBP STARD3 STAT1 STAT4 STAU1 STN1 STOML1 STRIP2 STX1A STX1B STX4 SUCO SUFU SUN2 SWSAP1 SWT1 SYNGR1 SYNPO SYS1 SYT3 TAB1 TAB3 TACC3 TAF11 TAF5 TAP1 TAP2 TAPBP TASL TAX1BP1 TBC1D10B TBCE TCAP TCF19 TCF7 TCOF1 TCP11 TEAD3 TEKT5 TERT TET3 TEX55 TGFB1I1 TGS1 THAP7 THRA THY1 TIMM29 TIMMDC1 TKTL1 TLX2 TMED1 TMEM129 TMEM132C TMEM175 TMEM187 TMEM191C TMEM205 TMEM25 TMEM265 TMEM270 TMEM271 TMEM39A TMEM68 TMPRSS13 TNF TNFAIP3 TNFRSF17 TNFSF18 TNFSF4 TNIP1 TNNC2 TNPO3 TNRC6B TNS4 TNXB TOMM20 TOMM22 TOMM40L TOP2A TOP3B TP53AIP1 TP53RK TP53TG3D TP53TG5 TPPP TPRKB TRAPPC4 TREH TREX2 TRIL TRIM38 TRIM59 TRIM72 TRIM73 TRIM8 TRIP13 TRMT1L TRPC3 TSBP1 TSEN15 TSLIG3A TSPAN16 TSPAN33 TSTD1 TTC1 TTC27 TTC31 TTC36 TTC8 TUBB TULP1 TVP23A TXNDC11 TXNDC15 TYK2 UBE2B UBE2C UBE2H UBE2L3 UBE2V1 UBE4A UBL4A UBL5 UBL7 UBLCP1 UBQLN2 UFC1 UHMK1 ULK3 UPK1B UPK2 UQCC2 USB1 USF1 USP17L2 USP17L7 USP2 USP21 USP51 UVSSA VARS1 VARS2 VDAC1 VKORC1 VN1R3 VPS11 VPS37D VPS52 VSIG10L VWA7 VWA8 VWC2 WBP1 WBP1L WBP4 WDR46 WDR54 WFDC10B WFDC11 WFDC12 WFDC2 WFDC3 WFDC6 WHR1 WIPF2 XKR4 XKR6 XTBD1 YDJC YIPF2 YOD1 YPEL1 ZBED8 ZBTB12 ZBTB22 ZBTB37 ZC3H14 ZC3H7A ZC3HC1 ZDHHC11 ZDHHC11B ZDHHC7 ZFP92 ZGLP1 ZNF121 ZNF141 ZNF175 ZNF177 ZNF266 ZNF267 ZNF275 ZNF300 ZNF319 ZNF322 ZNF334 ZNF335 ZNF350 ZNF426 ZNF432 ZNF48 ZNF480 ZNF528 ZNF534 ZNF559 ZNF559-ZNF177 ZNF560 ZNF561 ZNF562 ZNF577 ZNF578 ZNF595 ZNF610 ZNF613 ZNF614 ZNF615 ZNF616 ZNF629 ZNF646 ZNF649 ZNF668 ZNF688 ZNF689 ZNF699 ZNF718 ZNF721 ZNF732 ZNF747 ZNF76 ZNF764 ZNF766 ZNF768 ZNF771 ZNF785 ZNF808 ZNF836 ZNF841 ZNF843 ZNF846 ZNF880 ZNFX1 ZPBP2 ZSWIM1 ZSWIM3 ZXDA ZXDB

Column: 41467_2021_21854_MOESM4_ESM.xlsx-Summarized_Information-Nearest_Gene
Caption: risk loci reaching genome-wide association significance (p < 5 × 10−8) published through March **2**  Supplementary Data 2
Genes (176): ABHD16A ACTRT3 AFF1 ANKS1A APOM ARHGAP31 ARID5B ASCC2 ATF6B ATG16L2 ATP5MK ATXN2 B4GALNT3 BANK1 BLK BLTP3A BRAP BTNL2 C2 CAV2 CCL22 CD226 CD40 CD80 CDKN1B CFB CLEC16A CLIC1 CRP CSK CSNK2B DDX6 DEF6 DGKQ DHCR7 DRAM1 DUSP23 EDEM3 ELF1 ETS1 FAHD1 FAM167A FAP FCGR2A FCHSD2 GALC GCA GPR19 GSDMB GTF2E2 GTF2IRD1 HCFC1 HIC2 HIP1 HSPA1A HSPA1B HSPA1L ICAM1 ICAM4 ICAM5 IFIH1 IKZF1 IKZF2 IKZF3 IL10 IL21 ILRUN INA IRAK1 IRF8 ITGAM ITGAX JAZF1 KANSL1 KDM4C KLF8 LRRC18 LRRC34 LSM2 LY6G6F LYN LYST MECP2 MICB MSH5 MUC22 MYNN NADSYN1 NBDY NCF2 NCOA5 NEU1 NOTCH4 NT5C2 ORMDL3 P2RY2 PCGF6 PCNX3 PDCD11 PDE4A PDHB PHRF1 PLAT PLD2 PLLP POGLUT1 PPARD PRDM1 PRKCB PRRC2A PTGER4 PXK RAD51B RASGRP1 RASGRP3 RENBP RNF114 RPEL1 RSBN1 SCUBE3 SERINC4 SH2B3 SIGLEC6 SIPA1 SLC15A4 SLC17A1 SLC17A3 SLC17A4 SLC26A1 SLC44A4 SLC9A8 SLFN5 SNAI1 SNRPC SPATA2 SPATS1 SPIN3 SPMIP7 SPRED2 STARD10 STAT4 SYNGR1 TAF11 TAF5 TASL TCF7 TERT TET3 TIMMDC1 TLR7 TMEM187 TMEM191C TMEM39A TNF TNFAIP3 TNFSF4 TNIP1 TNXB TRDMT1 TREH TREX1 TSBP1 TSLIG3B TYK2 UBQLN2 ULK4 VARS1 VIPR1 VRK3 VWA7 WDFY4 WHR1 XKR6 ZNF76 ZNF850 ZPBP2

Column: 41467_2021_21854_MOESM16_ESM.xlsx-MARIO_results_ARS_0_4-MAPPED_TF
Caption: allelic imbalance (MARIO ARS value >0.4) in at least one ChIP-seq dataset (Supplementary Data **14**)  Supplementary Data 14
Genes (31): ARID3A ARNT ATF7 CBFB CHD2 CHD4 CREB1 CREM CTCF DPF2 ELF1 FOXK2 FOXM1 GATAD2B HDGF IKZF2 LARP7 MEF2B MLLT1 MTA2 NFATC3 NR2F1 PKNOX1 RUNX3 STAG1 ZBTB40 ZNF207 ZNF217 ZNF24 ZNF622 ZNF687
